Paper: PMC7866887
Gene lists read by software from the paper's tables and supplementary files (Rummagene). Names were converted to human gene symbols, whatever the organism studied; row order is not kept.

Column: peerj-09-10560-s005.csv--name; peerj-09-10560-s005.csv--shared_name
Caption: String interactions default node  Click here for additional data file
Genes (31): BIRC5, CCNA2, CCNB2, CD69, CD83, CDC45, CDCA3, CDCA8, CDK1, CDKN3, CENPF, CENPM, CENPN, FOLR1, FOXM1, GINS2, HMMR, KIF20A, MAD2L1, MCM10, MCM4, MELK, MTHFD2, NCAPG, OIP5, PRC1, PSAT1, TK1, TPX2, UBE2C, UHRF1
